Paper: PMC5858573
Source: Rummagene, which extracts columns of genes from supplementary tables. Genes are given as human symbols even where the study used another organism, and not in the table's order.

Column: v1.xml-Table_1-Gene_Symbol
Genes (20): ADPGK, ALDOA, DLAT, G6PC3, G6PD, GFPT1, GLS, GOT2, GPI, HK2, PDHA1, PFKM, PGD, PGK1, PKM, PRPS1, PRPS2, RPE, RPIA, TKT

Column: v1.xml-Table_2-Gene_Symbol
Genes (21): ATP5F1C, ATP5MG, ATP5PD, COX4I1, COX6A1, COX6B1, NDUFA11, NDUFA13, NDUFA2, NDUFA6, NDUFB7, NDUFC2, NDUFS5, NDUFS7, NDUFS8, NDUFV1, SDHA, UQCR10, UQCR11, UQCRC1, UQCRH
